Paper: PMC3579735
Source: Rummagene, which extracts columns of genes from supplementary tables. Genes are given as human symbols even where the study used another organism, and not in the table's order.

Column: 2046-2530-1-18.nxml--Locus
Caption: mutations in n = 38/68 (55.9%) families that were recruited to the study (Table **2**)  Clinical data and sequencing results of consanguineous and non-consanguineous patients with MKS and MKS-like phenotypesGeneMKS1TMEM138TMEM67CEP290RPGRIP1LCC2D2ATMEM237TMEM216CEP290a
Genes (8): B9D1 CC2D2A CEP290 MKS1 NPHP3 RPGRIP1L TCTN2 TMEM67

Column: 2046-2530-1-18.nxml--Gene_name; 2046-2530-1-18.nxml--Protein_name
Genes (10): B9D1 CC2D2A CEP290 MKS1 NPHP3 RPGRIP1L TCTN2 TMEM138 TMEM216 TMEM67

Column: 2046-2530-1-18.nxml--Phenotype
Genes (8): CC2D2A CEP290 MKS1 RPGRIP1L TMEM138 TMEM216 TMEM237 TMEM67
